Source: Rummagene, which extracts columns of genes from supplementary tables. Genes are given as human symbols even where the study used another organism, and not in the table's order.

Genes (896): DNAJC5G, NPM2, TJAP1, CTSS, CUX2, PSMD6, VMP1, RHCE, RGS14, DHX16, FLT3, EGFL8, PTPN14, EVI2A, ASCC2, KLF4, NCR3, CACNA1D, CAB39L, THBD, PBX2, GNAT1, LNPEP, APEH, MRPS18B, ERBB2, FAAP100, CACNB1, CSNK2B, INHA, FOXS1, HGS, AFG1L, KPNA3, DNAJB7, OPLAH, LRRC45, FGF7, DBP, EDEM2, NELFE, RP9, H4C4, ZMAT5, RHPN2, FGF17, XYLB, PUS10, ASIP, PARP10, QRICH1, CST5, NFKBIL1, POLR1C, VPS37B, NIPSNAP1, MAP2K2, H2BC9, RPE, RIN3, RANGAP1, VARS1, RPL6, MTRFR, FAM216A, DEFB119, KIAA2012, DIO3, H2BC4, ZNF19, CDADC1, KHK, ARL5C, GNL3, RFNG, H1-2, MLEC, PBRM1, RESP18, KMT5A, MOV10, UBQLN3, TMEM40, ALDH2, PIGU, P4HB, ARIH2, USP35, SPCS1, NR1D1, SLC44A4, SREBF1, DNPH1, ZNF322, SESN2, MTMR3, PPA2, SCGN, MRPL12, MAP4K5, H2BC5, VWA7, ITGA2, ACADL, FGF21, SPINK4, CRIP3, HM13, SQOR, WIPI1, DUOXA1, NRBP2, GATM, CD28, PRMT7, CHPF, KIF21B, ZFP57, SLC6A13, DIO2, ESRP2, MYH7B, C9, TRIM31, MCHR1, BAG6, DEFB121, PM20D1, GPS1, CACNA1S, MYBPHL, QARS1, PRORP, CENPX, TRAFD1, CSTL1, EIF6, SH2B3, RAD9B, CST2, CDK12, GRAP, SBNO2, RREB1, PTAFR, COQ6, SLC7A9, ADAM15, SNU13, LRP2, GTF3C2, MPHOSPH9, SHROOM1, SMAD3, GLT8D1, STARD3, CCDC121, NF1, NAPB, CPS1, RAB29, LY6G6F, SACK1G, SERPINF2, RHOA, ENSA, EFEMP1, PSORS1C1, VCP, TFAM, NF2, PLEC, ABHD16A, LY6G5C, SLC47A2, QSOX2, DCXR, TDRD12, SLC6A12, EPPK1, IZUMO1, SORT1, BRD2, PITPNM2, PROCR, VPS29, HMGN4, PHLPP2, TRIM6, SYNDIG1, IGF2BP2, BTN2A2, PSMD3, A1CF, DUOXA2, APMAP, FAM227B, ATXN7, SLC45A3, CCHCR1, UBQLNL, NICN1, LRRC3C, MYPN, HLA-DMB, RAI1, P4HA2, ZAP70, KBTBD2, NEU1, STIMATE, EPN2, YIPF3, JUND, FBXO41, SIRT7, BSN, AHCY, UNC119B, FAM20A, PNMT, ZBTB11, APPBP2, PDE4C, DES, AGER, EIF4E, BCAS3, PPP1R1B, DLG1, LTB, BCAT2, RAPH1, GRB7, MAFG, SEMA3F, GPATCH3, GCKR, SKIC2, GPANK1, WDR97, MRTFA, TNF, DEFB123, GPN1, EYA3, H2AC6, ADAMTSL4, HSPA4, PREB, DAG1, HLA-E, TPRKB, ZCCHC10, GPSM3, TMEM50A, USP19, XPO7, CST8, ATXN2, ATP5IF1, UNCX, FGGY, H2BC3, HEATR6, DESI1, ICA1L, MIDEAS, XRCC6, EXOSC4, ANTXR1, ADAMTSL3, C3orf49, SGSM3, PLXDC1, ZNF318, OBSL1, EYA4, SLC30A4, GP2, USP34, MYADML2, TRIM17, PRR30, DEMA1, RNF112, DHRS9, ZFP36L2, SOWAHA, ZNF512, DTWD1, GPX1, H3C4, UNC80, PPP1R11, CYP21A2, NENF, REEP3, CCNT2, SCN5A, LHX3, LST1, USP4, MYL1, AFG2B, RNLS, CEP89, TRMT10C, NOTCH4, FNDC4, HBE1, CSDC2, MSH5, XPO1, GMPPA, ALMS1, SLC5A6, OMG, COL5A2, INKA1, SEC11A, IL13, H3C8, UBXN2A, SLC17A3, RASIP1, KRTCAP3, CHCT1, WNT6, SLC22A7, TNPO3, SDC1, CCDC63, REM1, CHADL, TCAP, PSMA6, IL6, UQCR10, CSF1, IFT81, RPL24, KCTD21, NAT8, IGF2R, TBX2, ARL15, MCL1, C6orf47, NCOA6, GDF9, AFF4, MIEN1, NT5C3A, DLK2, MLN, BCL2L1, CST4, GOLGA6L4, GZF1, MOCS2, CCDC134, PTPN11, SAMHD1, C6orf15, SLC41A1, ACSS2, PIGO, ALDH3A2, THADA, CIMIP7, IP6K3, RBKS, RASD1, GGTLC1, MUSTN1, HBG2, ARPC3, XRN1, MDC1, H2BC1, ANKRD36B, LY6G5B, DLEU7, MYLK2, SLC25A10, SCIMP, TUBD1, DALRD3, CST3, GIT2, B9D1, PPT2, DUSP15, TCF23, ZSCAN2, H2BC6, TLDC2, SBNO1, CYB561D1, MOG, NUCKS1, PHF7, MAPK7, TRIM40, IMPDH2, ST7L, EGR4, DNPEP, TAFA3, GRAP2, DNAJC8, PPP2R3C, PLG, MED24, C3orf62, C2, LIX1, CENPO, SLC17A2, VGLL3, SHF, BRAP, TRAIP, GLTP, CHD2, LPA, PHACTR4, LIPH, RHBDD3, TAT, LMAN2, HORMAD2, WDR81, MON1A, DDX39B, DXO, NRM, H2AC8, FAAP24, DMTN, SLC5A10, EXOG, HLA-DMA, PLA2G15, EVI2B, ATPAF2, RIMBP3C, RPP21, SLC17A4, MAPRE3, LSM4, B4GALT1, ALYREF, TAP2, ITCH, CNPY2, MEI1, TMEM198, DEFB124, DDAH2, PCOLCE2, IGFBP5, PFN3, SMPD3, CLIC1, RNF5, NARS2, L3MBTL2, WDR73, SLC22A3, ASPSCR1, OBSCN, SMIM29, GNAI2, TRIM54, IQCN, SLC8A1, PYCR1, SLC22A2, RNFT1, ARL16, CAPZA1, FAM222A, BMPR2, THOC5, SMLR1, AMT, PABIR1, TRNAU1AP, CBLB, TRPC1, SERPINF1, HVCN1, TPX2, DHX40, MED9, NT5DC2, ABCB9, TRPC4AP, H1-4, FZD7, C12orf43, TEF, OR52B6, EBPL, SLC22A1, TCHP, ATOSB, THOC7, SLC25A17, TENT5A, HSPA1B, THEMIS2, CD93, SFMBT1, OR51B5, FST, TRPV4, CCDC77, MFAP4, BLOC1S6, WDR12, AGPAT1, LANCL1, TCTA, PAN2, H2AC7, MAP3K19, WNT2B, C12orf76, ITIH3, C4B, ITIH4, PRKAR1A, HNRNPA3, MLNR, ACSS1, NXT1, CCDC71, FKBP9, ERP29, IRF1, POLR3H, CST11, DCST1, HORMAD1, C6orf136, IP6K1, PCYT2, RABEP1, SPPL3, ZBTB12, GRK7, TRIM38, SMPDL3B, ID1, SPEG, APOM, AHCYL1, ALDH1L1, NFE2L2, LSM2, ATP1B3, AMIGO1, FYB1, NEFH, RPS10, UBA7, GPN3, PHF5A, NISCH, RILPL2, PSRC1, WHR1, MPV17, SSTR4, TNP1, ABI2, PPP1R10, HMGA1, SAPCD1, PEMT, NDUFS4, TAF12, PHETA1, ZPBP2, VSX1, PDE6G, REL, PLS1, ANKRD13A, TNRC6B, NRBF2, LAMB2, SLC28A2, TNNC1, EIF2B4, ATP2A2, TSPAN10, PRSS3, SLC4A1AP, SENP2, SLC47A1, RNF123, CLTC, NFATC1, GK5, TBX4, NOP58, PGAP3, RAB42, DUOX1, GNL1, THRA, GSDMB, ZNF337, GPR61, STAB1, SLC30A3, HLA-DOB, SLC38A3, LTA, EMILIN1, ABCF1, ZNF513, H3C7, CGREF1, GRINA, PPM1G, TRIM39, DRG2, IHO1, ST13, PPM1J, HFE, MYL2, FLOT1, HSPA1A, MCTS2, CTTNBP2NL, PTRHD1, TLCD2, COXFA4L3, ARSG, ZC3H7B, TSPAN9, GID4, SORD, ACMSD, MED18, HNF1A, H4C8, AIF1, SPATA31H1, NTN5, NINL, IQSEC3, ABHD1, MMP24OS, HSPA1L, HLA-F, GSS, SEPTIN8, CA4, L3MBTL3, ANAPC7, NRBP1, TOB2, TRIM26, MAP1LC3A, TMEM131, CCDC137, SREBF2, H1-3, DUSP11, PMM1, UBE2R2, ARHGDIA, PPP1R8, BTN3A2, PTRH2, EHMT2, ATP6V1G2, UQCC2, H3C6, ATXN2L, ANAPC11, MTCL2, FOXO3, MAPKAPK5, URAD, PPP1CC, DCST2, FNDC3A, CDK2AP1, MRPL33, FAM117B, IFNG, NEK4, GGT7, ATAT1, CA11, SACK1C, SANBR, FADD, STOML2, PACC1, FBXL20, ENTPD5, SNX17, SNRNP35, MICB, IKZF3, TRIB1, MAP3K4, RPL18, NPLOC4, CAD, ITPR3, GSDMA, TET2, SLC34A1, P4HTM, MAMSTR, SLC22A4, MACO1, NUDC, STAC2, GINS1, PGPEP1, OR52H1, CREB5, KIF3C, RPS6KB1, INPP4A, ERAP2, TRIM10, BNC2, SLC7A6, PNMA1, JMJD1C, ATRAID, GRK6, OXLD1, RAC3, ZBTB7A, CSF3, PSMA5, RAD50, SMAD7, MCCD1, CABP7, MST1, ABCC10, C4A, SSR1, DRC3, DOK2, CELSR2, PIBF1, H4C3, ORMDL3, NFATC3, DUOX2, ATOH7, GAB2, SACK1F, SPHK2, DAB2, NEUROD2, OGFOD2, SUPT7L, PITPNA, CST7, GPAA1, RPL19, ATXN7L2, MED1, COX4I2, CUL9, KDM5A, H2BC10, GABBR1, FUT2, USP32, NOTUM, ACADS, FBXO36, WDR6, FUT1, C2orf92, PPTC7, H2AC4, POLR1H, NMB, SYPL2, H1-6, GOLPH3L, SLC7A6OS, RNF39, CNGA3, NUDT3, KLHL29, ARL6IP4, MPIG6B, CFB, SFN, RHOC, SPATC1, SLC17A1, HLA-A, MMP24, GALK2, TTLL9, CST1, UCN, GMPPB, RBM6, ASIC4, RBM5, NAA25, BABAM2, TMEM116, PRPF8, LEMD2, PRR3, ADSL, MAST3, ACVR2B, ATF6B, TRIM15, LRRC73, WASF2, CDX2, FOXA2, SLC22A5, PSORS1C2, KANSL1L, INA, PPP1R18, FKBPL, TUBB, HLA-G, RFPL1, PRRC2A, CARF, ACAD10, TOM1L2, DEFB118, F12, MAF1, TRIM11, LY6G6C, PACSIN1, TCTN1, OASL, TFDP2, TP53INP2, SUMO1, IFT172, CYP20A1, JPH1, ATAD2B, TTBK1, FANCG, CST9L, GPN2, CDHR4, LIF, CDH20, USP12, RCC1, LY6G6D, ARL11, CAGE1, MED23, XPNPEP3, CHST4, UQCC5, EPB41L2, HECTD4, TNXB, H4C5, NBEAL1, PRR7, IL5, DYNLRB1, CST9, MARVELD3, KLHDC8B, MYO15A, RPH3A, GFPT1, ACO2, NDUFAF3
Column: 13293_2026_973_MOESM2_ESM.xlsb-Table_S7-Unnamed_30

Genes (891): DIO3, MAP4K5, STARD3, FGGY, CNPY2, HLA-DMB, H1-4, CYP21A2, CST3, PDE6G, EIF4E, RBKS, SLC41A1, BRAP, CCHCR1, ZNF512, ASPSCR1, TFAM, FBXO41, OGFOD2, EYA3, TP53INP2, PBX2, C6orf136, DNAJC8, TTBK1, STAC2, SHROOM1, CUX2, RABEP1, DOK2, GPAA1, FUT1, CTTNBP2NL, KLF4, ANTXR1, FGF21, XYLB, CNGA3, MAPRE3, COXFA4L3, RIN3, SKIC2, CENPO, VWA7, EPB41L2, HSPA1A, GPN3, MED24, DIO2, VPS37B, ARL11, ERBB2, LY6G6F, MACO1, TAFA3, MTRFR, LY6G6C, FLOT1, IMPDH2, RNF112, RAC3, DUSP11, USP32, LRP2, TJAP1, SMAD3, GLT8D1, EGFL8, TPRKB, DXO, NICN1, ACVR2B, MON1A, GTF3C2, SLC30A3, ANAPC7, ABHD1, ZPBP2, KANSL1L, CACNA1S, CA4, IL13, MLN, TCTA, FGF7, GOLPH3L, EVI2B, RHOC, THBD, PPP1R1B, OR52H1, SORD, SPHK2, ADAMTSL3, SPCS1, RCC1, PCOLCE2, PGPEP1, DLK2, TLCD2, PREB, PLEC, GMPPB, RESP18, SPATC1, RAPH1, PNMT, C9, C2orf92, C4A, GPN1, H2AC8, DMTN, TOB2, MPHOSPH9, CDK12, CCDC121, FBXO36, GDF9, NAA25, PIBF1, MAST3, UBA7, ALMS1, NRBF2, H3C4, NEFH, PEMT, ATXN7L2, MYL2, DCST1, SLC30A4, SEPTIN8, FKBP9, VMP1, JMJD1C, UBXN2A, SLC7A6OS, ATP1B3, C3orf49, NIPSNAP1, ENSA, RNFT1, RIMBP3C, CHADL, SACK1C, SLC5A10, TEF, RAB42, H2BC3, ZBTB7A, P4HA2, UNC119B, EXOSC4, ZNF513, CHST4, NEU1, NINL, XPO1, MAF1, GPATCH3, MPIG6B, P4HTM, PAN2, H3C8, UNC80, OBSL1, MOV10, DHX16, WASF2, DTWD1, WDR6, APOM, NFE2L2, HECTD4, SBNO2, MSH5, CACNB1, DHRS9, REEP3, TCHP, TLDC2, PHLPP2, SFN, MFAP4, MST1, USP12, NRM, SMPD3, CSF1, ALDH2, TAP2, VARS1, UCN, MYL1, H2AC4, MEI1, ATF6B, SPATA31H1, ARHGDIA, CIMIP7, IGF2BP2, C6orf15, RHOA, GOLGA6L4, DAB2, ZFP57, SREBF2, ARL15, XPO7, SH2B3, ATAT1, HORMAD1, ASIC4, FBXL20, RREB1, LNPEP, CYP20A1, CSDC2, IP6K3, GID4, ACADS, NXT1, PNMA1, PSMD3, COX4I2, ANKRD36B, CARF, KIAA2012, PHF7, ACADL, PROCR, NMB, CAPZA1, CACNA1D, CD28, KPNA3, ATPAF2, GATM, CSF3, RPL6, NTN5, SMLR1, USP19, CHCT1, ZAP70, B9D1, CENPX, IGFBP5, CSTL1, RHPN2, RASIP1, FAM20A, PSORS1C2, THOC5, PPP1R11, LMAN2, EMILIN1, TRPV4, TMEM198, CST7, PLG, ZNF318, ZBTB11, AMIGO1, RAD50, H1-6, SLC17A3, L3MBTL2, SLC6A12, COQ6, BAG6, ERAP2, RPL19, RPE, AIF1, RFPL1, SMIM29, NT5C3A, TENT5A, ZC3H7B, INHA, PUS10, VCP, SLC44A4, C2, CYB561D1, ALYREF, BTN3A2, EVI2A, GRB7, TNXB, NFATC1, GSDMB, GZF1, TRIM15, MAP3K19, DRC3, ASIP, BABAM2, FKBPL, CHPF, HNF1A, ANAPC11, APEH, LY6G5C, FOXS1, SLC25A17, INKA1, SDC1, GMPPA, TDRD12, TUBB, BTN2A2, SNU13, XRN1, TRIM40, DALRD3, CCDC134, GINS1, EIF2B4, SQOR, PCYT2, KLHL29, ST13, SGSM3, OBSCN, FAAP24, EPPK1, GPX1, RHCE, LHX3, PBRM1, MLEC, NISCH, NFATC3, POLR1H, NT5DC2, CST4, ARL5C, ZSCAN2, PIGO, BSN, F12, MAP2K2, REM1, PPP1R18, CAD, SMPDL3B, CST9, SMAD7, DES, APMAP, MDC1, HLA-DOB, MOCS2, NFKBIL1, KLHDC8B, EBPL, MAP3K4, AFG2B, SLC22A5, VGLL3, GRAP2, SOWAHA, LST1, SUMO1, OR52B6, PLXDC1, SCN5A, REL, A1CF, EXOG, SYNDIG1, EPN2, SLC17A1, PRMT7, FOXO3, OASL, L3MBTL3, MYLK2, ZNF19, PSRC1, MUSTN1, HLA-E, RFNG, DYNLRB1, LRRC3C, CPS1, RP9, FAM227B, ARL6IP4, ORMDL3, CDADC1, DESI1, OXLD1, UBQLN3, LAMB2, SREBF1, GK5, TPX2, LIPH, INA, ITGA2, TRAIP, TRNAU1AP, ZMAT5, FAAP100, MAPKAPK5, DRG2, RPH3A, DUOX2, EFEMP1, NF1, BMPR2, TBX4, NENF, ARL16, NUDC, C4B, LIX1, WIPI1, MLNR, NUDT3, SERPINF1, LTA, H2BC5, BCAS3, PMM1, PTRHD1, RPP21, IKZF3, ST7L, IFNG, MRPL33, PIGU, HSPA1L, PRRC2A, FANCG, PRKAR1A, MOG, MAFG, CDK2AP1, VSX1, IGF2R, IQSEC3, MAPK7, WDR81, ACAD10, ATOSB, UNCX, NRBP1, CST1, CABP7, PHETA1, CST11, PITPNA, ABHD16A, H1-3, UQCC2, H4C4, CCDC77, UBE2R2, SPPL3, STAB1, PRR3, AHCYL1, SLC22A7, PFN3, TRIM10, EDEM2, AGPAT1, USP4, ERP29, HSPA1B, SANBR, WDR73, IL6, SPEG, CST8, ALDH1L1, FYB1, KMT5A, PTPN14, MRPS18B, GPS1, PYCR1, FADD, PHACTR4, PPT2, ITIH3, NARS2, USP35, MIEN1, KDM5A, ATRAID, TRIM26, HLA-A, HGS, ARIH2, NAT8, RPS6KB1, DEMA1, SBNO1, SYPL2, ACSS1, MARVELD3, SLC25A10, NDUFAF3, CLIC1, PTPN11, PABIR1, NRBP2, DEFB124, MCTS2, GLTP, SLC22A2, POLR3H, PPA2, PRPF8, ATP6V1G2, PM20D1, SFMBT1, KIF3C, SCGN, WNT2B, IL5, SLC4A1AP, MYH7B, SESN2, LSM2, TRIM31, OPLAH, MED1, CDHR4, PPP2R3C, HMGA1, ASCC2, TMEM50A, H2AC7, TNP1, SACK1G, DCXR, TNPO3, CAB39L, TSPAN10, SLC17A4, ABCB9, GP2, ATP2A2, GCKR, AFF4, SLC17A2, NR1D1, HEATR6, SLC7A9, GRINA, C6orf47, SEC11A, KRTCAP3, PPP1R8, ATXN2, MYO15A, PSORS1C1, MRPL12, RILPL2, TNRC6B, RHBDD3, C3orf62, RNF39, C12orf43, TCF23, CUL9, MCHR1, HVCN1, SACK1F, LRRC73, DBP, CREB5, PPTC7, KIF21B, DUOX1, OMG, CDH20, DAG1, SLC47A1, RAI1, HNRNPA3, USP34, HBG2, RAB29, ZBTB12, PRR30, SLC22A1, H1-2, SSTR4, TRAFD1, H4C5, COL5A2, ACMSD, GAB2, KHK, TRIM38, ID1, H2BC1, HBE1, HSPA4, SLC22A3, FNDC3A, UQCR10, IFT172, SENP2, RAD9B, GSDMA, TCTN1, ENTPD5, TRIB1, IFT81, CHD2, NEK4, FLT3, ADSL, TNF, ABCC10, ALDH3A2, PRSS3, TRPC1, PPM1J, PACC1, RNF5, SLC5A6, H4C8, DUOXA1, WDR12, IRF1, MTMR3, ZNF337, GNL1, PRORP, GNAT1, H3C6, MMP24OS, CBLB, IZUMO1, SNX17, GNAI2, EIF6, MYPN, LRRC45, CD93, ITCH, SIRT7, RPL18, CST2, QRICH1, SAPCD1, UBQLNL, HM13, BNC2, TRMT10C, DCST2, SEMA3F, DNAJB7, SLC8A1, PACSIN1, MMP24, RNF123, ESRP2, URAD, CGREF1, JPH1, PITPNM2, EYA4, CELSR2, DNAJC5G, ABCF1, AGER, SNRNP35, KCTD21, DEFB121, FUT2, DLEU7, ATAD2B, MAP1LC3A, SLC45A3, GGTLC1, ABI2, PTAFR, TMEM40, ZCCHC10, RGS14, MCCD1, GPSM3, PDE4C, RBM5, SLC7A6, MAMSTR, CEP89, DHX40, LY6G5B, B4GALT1, DEFB123, NCR3, MYADML2, GRK7, CCNT2, MCL1, HMGN4, DDX39B, GGT7, GNL3, SERPINF2, IHO1, PLS1, SLC28A2, TUBD1, CLTC, MYBPHL, PRR7, YIPF3, SLC22A4, CCDC71, DLG1, CST9L, FAM117B, NCOA6, RNLS, NOTCH4, C12orf76, RBM6, PGAP3, HLA-DMA, GPN2, TRIM6, TMEM116, PSMD6, TCAP, ITIH4, KBTBD2, SORT1, NF2, ATOH7, XPNPEP3, ARPC3, IQCN, HFE, PSMA6, HORMAD2, MTCL2, MICB, ZFP36L2, FNDC4, ICA1L, TBX2, NPLOC4, LEMD2, BRD2, SSR1, LSM4, NELFE, LIF, INPP4A, GRAP, NDUFS4, TRPC4AP, PTRH2, GABBR1, TRIM39, FOXA2, PARP10, LTB, DUOXA2, RANGAP1, DEFB118, NPM2, GRK6, CFB, TMEM131, ARSG, SLC34A1, AMT, CSNK2B, EHMT2, CAGE1, MED18, PPP1R10, CST5, TSPAN9, MED9, CA11, LPA, ACO2, BCAT2, TRIM17, CDX2, NOTUM, AHCY, NOP58, WDR97, ACSS2, FAM216A, STIMATE, VPS29, ANKRD13A, SPINK4, BLOC1S6, GIT2, HLA-G, EGR4, NBEAL1, MED23, RASD1, MPV17, DNPEP, GSS, IP6K1, DUSP15, HLA-F, CTSS, APPBP2, PHF5A, THOC7, BCL2L1, ATP5IF1, ZNF322, SUPT7L, WHR1, TET2, FZD7, DDAH2, ADAMTSL4, H2AC6, SLC6A13, UQCC5, RPS10, TRIM54, ITPR3, WNT6, PLA2G15, PSMA5, DEFB119, TFDP2, H4C3, DNPH1, LY6G6D, TAT, GPANK1, PPM1G, CCDC137, TNNC1, P4HB, FGF17, NAPB, GALK2, SCIMP, CCDC63, THEMIS2, POLR1C, ATXN2L, TAF12, ADAM15, PPP1CC, TTLL9, THADA, CRIP3, H3C7, XRCC6, LANCL1, FST, FAM222A, SHF, SLC47A2, GFPT1, SAMHD1, ATXN7, JUND, TOM1L2, NEUROD2, H2BC9, GPR61, AFG1L, QSOX2, MRTFA, THRA, STOML2, SLC38A3, MIDEAS, NUCKS1, RPL24, TRIM11
Column: 13293_2026_973_MOESM2_ESM.xlsb-Table_S7-Unnamed_31

Genes (287): SYCE2, WDR83, BTN2A1, ACOT2, OR2J2, CSF2, BRD3, HP, RNF41, CCS, BTN3A3, DBN1, VPS37D, SAC3D1, ESYT1, SETDB1, MINDY1, TRIR, DPP3, SLC60A2, PLEKHN1, AMOTL2, EEF1A2, SPDYE12, TGFBR2, PATL2, ARG1, IFI30, RBM14, C16orf46, HPR, RBM4, KATNAL2, ZFPL1, MAS1, CAPN1, NR0B2, GFER, SMU1, TRIM69, DNMT3B, C20orf203, SRMS, ACOT6, TIGD3, CLEC16A, CTSF, CDC42EP2, CNNM2, KLF1, CALR, ZNRD2, NPW, GADD45GIP1, GCSH, RNASEH2A, CCDC87, CDK10, STOX1, PMFBP1, CALHM2, ZC3H10, TXNL4B, GTF2IRD2, MAN2B1, HLA-B, PRUNE1, ACSF3, DDX50, ATP9B, DLL4, NPEPPS, NTHL1, ACTN3, H2BC11, RHD, SERPINA1, ZNF346, FAM89B, ACOT1, MRPS17, HS3ST6, BEST2, ERBB3, CARMIL1, AHR, NUMB, COMMD7, CDK2, FRMD8, MPV17L2, ALKBH5, GSDMC, TBL2, SLC25A29, FARSA, PRELID1, BCL2L11, ZNF276, HINT1, ELF2, IARS1, PHKG1, MUC21, SEPTIN14, NAALADL1, FZD9, CDSN, LTBP3, PSPH, SYNGR3, VPS51, MRPS18A, NAA15, BLTP1, EFCAB13, OGN, SCX, MRPL11, WDR25, RPL41, HMCN2, GADL1, NOL4L, CATSPERH, IST1, IL3, SPTBN2, WDR83OS, ARNT, POLA2, NDUFC1, RANBP3L, CIITA, PIGV, OVOL1, RAD23A, BTN1A1, DNAL1, MUCL3, REV3L, KDF1, ACOXL, PRDX2, ZNF713, KPNB1, BAMBI, NFIX, PDGFC, PDRG1, INO80, NIPSNAP2, ZDHHC24, DEXI, PPARGC1A, LYL1, GTF2I, BRD3OS, CHAC1, MLXIPL, ADAD1, SLC16A10, HOOK2, CCM2L, TRNP1, MSRB1, TOP6BL, POFUT1, OR2W1, IL2, LYRM7, GCDH, HCK, EXD1, HSD17B14, TBL3, SLC29A2, MAST1, SCYL1, PDLIM7, ASPN, HLA-C, RSPH9, SFTA2, PLAGL2, SUMF2, TERB2, FAU, KIF3B, ERCC2, TSC2, ATMIN, SLC25A45, RSRP1, OMD, RAB3A, RPS26, ECM2, XKR7, MAPRE1, DPF2, TM9SF4, NADK2, DNASE2, BBS1, NDUFB10, PLEKHA4, GET3, TRAF7, RBM4B, NPAS4, HEATR4, MEIKIN, PIK3R2, C1QBP, DHX38, BCL7B, IKZF4, TRMT1, CYB5A, CDCA5, RPS2, RPL3L, WARS1, RIOX1, TCF19, MGARP, ZNF598, CHCHD2, IL12RB1, SLC25A47, MRPL49, RNF151, HELZ2, TENT5B, DDX41, ZNF311, SPDYC, PELI3, CASTOR2, TET1, LLGL1, ENTPD6, TM7SF2, PPP1R15A, MICA, PA2G4, MXD3, TFAP4, EIF2S2, PPP1R3A, POU5F1, SYVN1, BTN3A1, CCT6A, FAM193B, SPG11, RAB26, CDH15, FGFR4, ARID1A, TULP2, NHERF2, DAND5, RALY, ETNPPL, IL21, RTBDN, PDE8B, OR2J3, FNIP1, ZNHIT2, UQCC1, GPX6, ENPP3, YY1, ACSL6, IL4, ZDHHC18, ACOT4, BAZ1B, NUPR2, FAM153A, KLC3, ANXA9, NOCT, MROH1
Column: 13293_2026_973_MOESM2_ESM.xlsb-Table_S8-Table_S8_Sex-biased_gene-level_associations_identified_by_mBAT-combo_analysis

Genes (301): ATAD2B, TRMT10C, ITPR3, ARL5C, TCHP, KIF21B, ASPSCR1, MYADML2, SMAD7, RFNG, VCP, RHBDD3, CNGA3, MIDEAS, USP34, KPNA3, LIX1, HMGA1, IQSEC3, EPN2, HLA-DMA, DNAJB7, DIO3, IGF2BP2, RBM5, QRICH1, CBLB, CFB, ARPC3, ZNF512, RESP18, HBG2, CENPO, COX4I2, BRD2, NRBP2, MTCL2, IFT81, EBPL, DLEU7, LIF, EGFL8, FAAP100, PCOLCE2, FAM216A, ARL11, FGGY, LRRC45, NPM2, FADD, AGPAT1, AGER, RHPN2, RP9, TLDC2, MTMR3, ANKRD13A, TRIM17, OR52B6, MOCS2, WDR73, TRPC1, PLS1, GLTP, WASF2, VPS29, GRAP, UQCR10, TOB2, RFPL1, JPH1, RNF5, GRK7, BNC2, H2AC7, PRORP, TAP2, MED24, NDUFAF3, NIPSNAP1, CENPX, P4HB, PPP2R3C, PLXDC1, NF2, ANAPC11, ATF6B, DMTN, MED9, MCHR1, IFNG, GK5, IMPDH2, SDC1, PBX2, A1CF, FGF17, GP2, EMILIN1, ABCB9, UBQLN3, ARHGDIA, SCIMP, PYCR1, GMPPB, ZSCAN2, VPS37B, SUPT7L, ATP2A2, CACNA1D, HLA-DMB, PTPN14, SBNO2, HSPA4, PCYT2, ZFP36L2, DLG1, KIF3C, CACNA1S, ZBTB7A, STOML2, ATXN7, SLC8A1, TEF, GRAP2, KLF4, PUS10, SLC47A2, DCXR, ENTPD5, SIRT7, MOG, PDE6G, HGS, IP6K1, GPN1, ALDH3A2, NT5C3A, C12orf76, PSMD3, HLA-F, CCDC71, PACSIN1, NPLOC4, FKBPL, GPS1, HLA-DOB, ZBTB11, CCDC134, ATOSB, NMB, TDRD12, OR52H1, HBE1, SAMHD1, NDUFS4, XPO1, REL, CNPY2, THOC5, ERAP2, TRIM11, ANAPC7, PIGO, XPO7, XPNPEP3, UQCC2, PACC1, FST, PGPEP1, ANTXR1, KHK, IP6K3, NOTUM, AMIGO1, XRN1, FKBP9, PSMD6, UBQLNL, INHA, CCDC121, RBM6, HEATR6, INPP4A, CEP89, PITPNA, OMG, PITPNM2, TRPV4, RAD9B, EPB41L2, ZMAT5, SACK1F, OBSCN, KLHL29, MRPL33, RPS10, VGLL3, DNPEP, UBXN2A, CYB561D1, PSMA6, ATXN7L2, ITGA2, PPP1R8, IL6, MON1A, NEFH, SLC25A17, LEMD2, UBA7, NUDT3, OXLD1, NR1D1, SLC25A10, LAMB2, CABP7, NRM, NOTCH4, FANCG, RAC3, MRPL12, ANKRD36B, FAM20A, DHX40, WDR6, CHD2, SMIM29, CDHR4, SLC7A9, ST13, PM20D1, GPSM3, H4C4, PHF5A, DALRD3, WNT6, GABBR1, RBKS, CREB5, CTTNBP2NL, L3MBTL3, FAM222A, GPN3, ADAMTSL3, ARL16, CCDC137, HORMAD2, PPT2, MAP2K2, PEMT, INKA1, CD28, THRA, TNXB, FBXO36, ALYREF, NENF, CDX2, PTRHD1, COQ6, SLC4A1AP, CSF3, ACO2, AFG1L, ZFP57, PAN2, URAD, TNPO3, DOK2, TNP1, PIBF1, H3C4, ID1, COL5A2, SANBR, BABAM2, C3orf49, RPL24, THOC7, TSPAN10, THADA, SEC11A, TMEM131, FAAP24, C4B, IGFBP5, MAFG, MLN, SEMA3F, RASD1, THEMIS2, DEMA1, SMLR1, TRIM6, PHF7, ASCC2, CYP21A2, GIT2, GFPT1, CA4
Column: 13293_2026_973_MOESM2_ESM.xlsb-Table_S8-Unnamed_7

Genes (144): USP46, ABO, FST, CCDC116, BRD3, ERBB2, ANO1, ABCF3, PERM1, CST3, LYLDT1, PRKAG1, IRF5, NFE2L2, TOM1L2, CDH4, ZBTB7B, PRMT6, TBKBP1, ABCC5, CALR, AK4, COQ10A, SUPT5H, PLA2G15, NLRX1, CYP2C8, FNDC3A, NF1, SLC41A1, KLF5, PTPRA, GRAMD1A, VGLL3, SNRNP27, ALDH3A2, HNRNPU, ATMIN, RPS26, GDF11, MRTFA, ARL16, CALML6, ATP2A1, GADL1, DCST1, HMCES, ATP5IF1, IGFBP5, HES4, SUOX, EIF3C, ESPNL, LIPF, FRYL, CAND2, NFATC3, PM20D1, ZNF641, IL6, PSMA6, NISCH, CSF1, PIAS2, SPATA33, ABCC1, H1-7, PMPCA, ACSS2, NTN5, MRPL12, ACO1, CENPX, HSPA1A, ANKHD1, AAGAB, TMEM52, FILIP1, MNT, GMCL1, UBOX5, DNAJC8, DVL3, PPP1R3A, ZBTB18, GGT7, NCBP1, GTF2I, PNRC1, AMOTL2, CYB5A, HSPA1B, ATP5MK, NPEPPS, PC, PLEC, SLC25A10, C19orf47, GCSH, ASPN, FGF7, UBE2L3, RHOC, APOBR, NUCKS1, HSPA1L, DUOX1, REV3L, EIF2B2, SIM1, TSPAN9, SMAD3, RCAN3, PPDPF, LARP1B, MBTPS1, JAG2, TFAM, LAT, WDR73, TMEM50A, RIT1, CEP97, PPM1J, NADK, MLH3, HSPA4L, FASTKD5, ARG2, SLC7A6, SURF4, ELF2, ERAP2, IP6K2, POLH, NFATC1, FAM227B, SLC25A29, WDR33, UBE2R2, ADCY3, TRAF3IP2, RHCE, SREBF1
Column: 13293_2026_973_MOESM2_ESM.xlsb-Table_S9-Table_S9_Gene_prioritization_using_colocalization_analysis; 13293_2026_973_MOESM2_ESM.xlsb-Table_S9-Unnamed_1

Genes (133): RIT1, RHOA, RIPOR1, AMT, CSDC2, CYP2C8, UBOX5, PIAS2, NFATC3, PRKAR2A, SLC5A6, CALR, NF1, TRNP1, MRTFA, ASPN, TOM1L2, SLC41A1, SHISA5, AAGAB, SPDYE5, FASTKD5, KPNA2, NDUFAF3, CYB5A, MED18, ABCC5, VGLL3, ERBB2, DUOX1, SIM1, FNDC3A, MEI1, KLF5, ACO1, PLEC, PPP1R3A, SUOX, PERM1, QRICH1, CTSF, IGFBP5, BRD3, CDC25A, RHOC, SMAD3, SLC7A6, ATP5IF1, CSF1, BRD3OS, NPEPPS, CD164, KLHDC8B, L3MBTL3, HES4, NME6, GSDMC, POLH, ESPNL, PRMT6, MLH3, TET2, HLA-A, UCN, TREX1, ABCF3, PC, GDF11, NISCH, CCDC116, SLC25A29, LAT, FGF7, EIF3C, UBE2L3, A4GALT, TSPAN9, ABO, EIF2B2, XRCC6, AMOTL2, PPM1J, NICN1, MNT, FST, DVL3, UNC50, FNDC4, DALRD3, DCST1, USP4, ACSS2, RPS26, ATP5MK, MAP1LC3A, HMCES, GTF2I, ACTN3, SKP2, RAB7B, RCAN3, TRAF3IP2, NTN5, SESN1, PPDPF, WDR73, ARG2, POM121C, NFATC1, ERAP2, TMEM50A, TCF19, FAM227B, ELF2, DNAJC8, NFE2L2, SREBF1, NCBP1, AK4, GADL1, PAPLN, TFAM, RAB5B, MTMR3, GCSH, ALDH3A2, CDH4, NUCKS1, PM20D1, RAF1, DBNDD1, SURF4, RHCE
Column: 13293_2026_973_MOESM2_ESM.xlsb-Table_S9-Unnamed_11; 13293_2026_973_MOESM2_ESM.xlsb-Table_S9-Unnamed_12

Genes (115): PNRC1, CSF1, ERBB2, SEC22C, CCDC116, FRYL, DPCD, NF1, ZBTB7B, ANO1, AFG2B, UBE2L3, PIGV, SUPT5H, ABCF3, TMED8, DNAJC8, PGRMC2, SLC45A3, CAND2, FILIP1, NADK, TMEM50A, EIF2B2, NLRX1, TMEM52, RPS10, SREBF1, JAG2, RHOC, HNRNPU, CENPX, CST3, GAB2, C19orf47, FST, NFE2L2, TOM1L2, ALDH3A2, LRRC45, SMIM29, VGLL3, ATMIN, UBE2E3, GFPT1, HMCES, SLC41A1, EHD4, SENP2, ZNF641, MED18, ERAP2, MNT, MMP24, PIAS2, WDR73, SMAD3, NTN5, FNDC3A, NUCKS1, NISCH, RCAN3, H1-7, NFATC1, RHCE, AAGAB, CALML6, TFAM, TMED10, PPM1J, IP6K2, GATM, PMPCA, NCBP1, UBOX5, ZBTB18, MLH3, ABCC1, NOTUM, USP46, FASTKD5, SLC2A4RG, IRF5, IL6, CEP97, XPO7, LIPJ, MUC1, NT5DC2, POLH, PM20D1, PLEC, TSPAN9, PSMA6, ATP5MK, GRAMD1A, DPF3, PLA2G15, COX4I2, LIPF, RTN4, IGFBP5, SIM1, POLR2D, EIF3C, MYADML2, MRTFA, ELF2, COQ10A, SLC7A6, ARG2, UBE2R2, RAB7B, SLC22A2, SLC30A4
Column: 13293_2026_973_MOESM2_ESM.xlsb-Table_S9-Unnamed_22; 13293_2026_973_MOESM2_ESM.xlsb-Table_S9-Unnamed_23

Genes (78): XRCC6, NDUFAF3, NICN1, NPEPPS, CD164, SLC25A29, POM121C, RHOA, PPDPF, CDH4, AMOTL2, SESN1, TRAF3IP2, NME6, GSDMC, CSDC2, NFATC3, DCST1, TET2, CYP2C8, GDF11, USP4, A4GALT, CALR, BRD3, TRNP1, GCSH, KLHDC8B, ESPNL, ACO1, L3MBTL3, SLC5A6, CYB5A, GTF2I, RIT1, DVL3, MAP1LC3A, ABO, SPDYE5, TCF19, AK4, ABCC5, RAB5B, RAF1, PAPLN, GADL1, DALRD3, AMT, PC, FNDC4, TREX1, ASPN, BRD3OS, PERM1, KLF5, DBNDD1, SUOX, PPP1R3A, CTSF, SHISA5, FAM227B, ACSS2, PRMT6, RPS26, SURF4, QRICH1, SKP2, UCN, MTMR3, PRKAR2A, FGF7, KPNA2, ACTN3, HLA-A, MEI1, DUOX1, HES4, CDC25A
Column: 13293_2026_973_MOESM2_ESM.xlsb-Table_S10-Table_S10_Sex-biased_genes_identified_by_colocalization_analysis

Genes (57): ZBTB7B, MMP24, PGRMC2, SUPT5H, SLC22A2, NOTUM, CENPX, ANO1, RTN4, SENP2, ZNF641, COQ10A, PSMA6, UBE2R2, SLC30A4, GFPT1, USP46, COX4I2, EHD4, MUC1, C19orf47, SLC2A4RG, SLC45A3, TMEM52, LIPF, UBE2E3, IRF5, SMIM29, POLR2D, PIGV, GRAMD1A, HNRNPU, TMED8, LIPJ, GATM, GAB2, ZBTB18, FILIP1, XPO7, LRRC45, CST3, ATMIN, NLRX1, DPF3, RPS10, JAG2, IL6, CALML6, H1-7, MYADML2, AFG2B, CAND2, CEP97, IP6K2, SEC22C, DPCD, NADK
Column: 13293_2026_973_MOESM2_ESM.xlsb-Table_S10-Unnamed_5

Genes (108): ABCC5, GGT7, RPS26, FGF7, SPATA33, NPEPPS, IGFBP5, GTF2I, SLC7A6, ACSS2, PNRC1, SREBF1, CALR, CCDC116, SLC25A10, EIF3C, FST, ABCF3, CAND2, ZBTB7B, ABO, DVL3, TBKBP1, NFE2L2, UBOX5, SIM1, PLA2G15, SUOX, MRTFA, FASTKD5, FAM227B, CEP97, POLH, PLEC, GADL1, DUOX1, NUCKS1, CYB5A, ERBB2, NFATC1, PRMT6, PSMA6, EIF2B2, ABCC1, TSPAN9, COQ10A, FILIP1, ATP2A1, ADCY3, PPDPF, UBE2L3, HSPA1B, ALDH3A2, SLC25A29, ASPN, UBE2R2, RHCE, ARG2, PM20D1, CSF1, ATMIN, TFAM, CENPX, H1-7, DNAJC8, BRD3, HSPA1A, IL6, PPM1J, WDR73, MLH3, GRAMD1A, ELF2, ESPNL, NLRX1, RIT1, LAT, AMOTL2, SLC41A1, ERAP2, USP46, FNDC3A, CALML6, IRF5, DCST1, TMEM52, GCSH, ATP5MK, REV3L, ZNF641, NFATC3, VGLL3, WDR33, HSPA1L, NTN5, TMEM50A, ARL16, TOM1L2, ANO1, PIAS2, RHOC, NF1, PPP1R3A, CST3, SMAD3, MRPL12, NISCH, ATP5IF1
Column: 13293_2026_973_MOESM2_ESM.xlsb-Table_S11-Table_S11_Credible_and_sex-biased_genes_associated_with_SI

Paper: PMC13548639 (part 3 of 4)
